Paper: PMC10826017
Gene lists read by software from the paper's tables and supplementary files (Rummagene). Names were converted to human gene symbols, whatever the organism studied; row order is not kept.

Column: 12864_2024_10038_MOESM1_ESM.docx-0-GIMAP5
Genes (20): ABCA6, ALDH1B1, C7, CD163, CD209, CYP1B1, DPP4, DRAM1, ENPP2, IFIT2, IRF2, PLAAT4, R3HCC1, SCARA3, SIGLEC1, SLC15A3, SLC39A8, TCEAL3, TCN2, UNC93B1

Column: 12864_2024_10038_MOESM1_ESM.docx-0-CD4
Genes (20): ALDH1A1, BST2, CHCHD10, HSPB6, IFI35, KRTCAP2, LAP3, LGALS9, MFN1, MX2, PARP14, PDK4, PHC2, PIK3R1, PLIN2, PLSCR1, PROS1, PRR13, SLC39A1, ZNF562

Column: 12864_2024_10038_MOESM1_ESM.docx-0-HLA-A
Genes (20): ACTG2, APOD, C1QC, C1R, CD14, CEBPD, DAZAP2, F13A1, FTH1, GLUL, GRINA, HLA-B, IFITM2, ISG15, LGALS3BP, LY6E, PLTP, PTGDS, RNASE1, TIMP1
